Source: Rummagene, which extracts columns of genes from supplementary tables. Genes are given as human symbols even where the study used another organism, and not in the table's order.

Genes (5): CXCL9 HMGB1 IL10 IL18 IL6
Column: 40001_2023_Article_1184.pdf-6-Mediators; 40001_2023_1184_MOESM5_ESM.docx-0-Unnamed_0
Caption: ability was not different from the CHA ability when including all patients (Additional file **5**)  Additional file 5. Results of primary endpoint analysis after excluding patients with circuit life span of within 24 h

Paper: PMC10314474
